Paper: PMC13533930
Gene lists read by software from the paper's tables and supplementary files (Rummagene). Names were converted to human gene symbols, whatever the organism studied; row order is not kept.

Column: SupplementaryFile3.docx-6-Outcome
Genes (8): NPY, IL6, IL4, BDNF, CRH, CRP, IL2, IL10
